Paper: PMC3749936 (part 3 of 3)
Gene lists read by software from the paper's tables and supplementary files (Rummagene). Names were converted to human gene symbols, whatever the organism studied; row order is not kept.

Column: pgen.1003709.s001.xlsx-Dataset_S1-OMIM_de_novo
Genes (466): PANK2, GCH1, RB1, EPB41L1, WNT10B, SRD5A3, SERPINI1, AVPR2, PAX8, PDE4D, SCN1A, VHL, ZFPM2, DYNC1H1, RPGR, B9D1, ABCC9, OFD1, CUL3, ABCB6, SETBP1, HDAC4, ATP2A2, AIRE, DCX, COG4, F9, TPM2, COMP, ROBO2, PDCD10, KRT10, GJA1, DNM2, MAPK10, TNNI2, RUNX1, GDNF, DHODH, F8, RAB7A, VWF, DES, ACTG1, NR0B1, CRX, FGFR2, VANGL2, RUNX2, CYP27B1, MEF2C, IFT122, PAX9, GH1, ACTC1, MTM1, MYCN, SCN9A, SALL1, DYRK1A, PLEC, HP, FGB, UPK3A, ADSL, ACTA2, APP, RBM8A, AXIN2, HPRT1, FAM20C, L1CAM, CAV3, ZEB2, RPS19, MYH14, GJB4, SMARCA4, EGR2, IDH2, GFAP, COL5A1, CACNA1A, DMD, CYP3A4, PTCH1, CDKL5, SMC3, PHF8, ZNF41, SLC6A8, DOCK8, RAD21, TP63, FOXP2, GCK, SOX2, SOS1, CRYM, CAMTA1, ELN, GRIN1, HK1, CUL4B, FLNA, RS1, SMARCA2, ANKRD11, PDZD7, CRB1, MTMR14, FBN1, SPTAN1, RPS24, ENG, ACVR1, CASK, GATA3, TPMT, WAS, GNRH1, NRXN1, BCOR, MPZ, GJB2, EPOR, LAMC2, SCN2A, MEN1, SCNN1A, DNMT3B, GRIN2A, ZNF81, NFIX, GSTP1, MTHFD1, SMC1A, NOTCH3, FGFR3, EMX2, CACNA1S, EDNRB, FHL1, NF2, TFAP2A, GCKR, NRAS, UBE3A, SLC6A4, TGFBR1, SERPINA6, LHX4, FTL, ALPL, TAT, FUZ, SNCA, F13A1, RPS6KA3, TP53, COL6A2, XK, BMPR1A, SPTLC2, COQ2, HOXD13, CHM, STAT3, ATIC, PITX2, NPHP1, STS, TINF2, KNL1, SPTLC1, HLA-DRB1, NSD1, RPL5, DPYD, TYRP1, PTPN11, NHS, FLT3, USH2A, MSTN, TBP, STXBP1, CHRNA1, AR, BRAF, FXN, EDA, ATP1A3, BMP4, LITAF, IL1RAPL1, LGI1, BMP2, GLRA1, CLN3, STK11, PORCN, NIPBL, LAMP2, GLI3, ATL1, ALK, AGA, NOG, CACNG2, HNF1B, SLC35D1, EFNB1, CREB1, CYP11A1, SFTPC, COL11A2, PHOX2B, PHF6, PAX3, SOX9, KRT14, PIK3CA, CNTNAP2, ABCC6, SPTA1, KCNQ1, CD44, HSF4, COL6A3, VANGL1, DKC1, TRPV4, RRM2B, KCNA1, CYP1B1, TTR, TRPS1, FOLR1, ELANE, COL1A2, GDAP1, ARID1B, TGFB2, TREX1, TSC2, CD96, OAT, GBA1, INF2, KCNJ2, TIMM8A, IMPDH1, RYR2, BRCA1, MECP2, SHOC2, FMR1, KCNQ2, POLG, KDM6A, DOLK, KIF5A, CLCN5, BMPR2, BRCA2, CPT1A, SMARCE1, SYT14, CDON, PIK3R2, JAK2, NLRP3, AKT3, MYH7, TCOF1, KIF1A, ALAS2, CSTB, RAI1, GABRA1, SCN8A, ATRX, CTNNB1, CEP152, PAH, PDHA1, CSF1R, KRAS, TNNI3, PRNP, ADK, F12, SPECC1L, ABCD1, CHD7, PHEX, SRCAP, TNNT2, BLNK, CALM1, FANCC, GHR, OTC, MSH2, PRPS1, GOT1, CFTR, EHMT1, TOR1A, FKTN, FOXG1, TCF4, FGF8, PRRT2, ACTA1, BEST1, USH1C, KIF22, SMARCB1, EP300, CREBBP, TUBA1A, SALL4, TRPV3, OPTN, PLP1, IRF1, FLVCR2, ARHGEF9, HRAS, COL10A1, KAT6B, PRSS1, SCNN1B, POU6F2, FLVCR1, DNM1L, KRT5, PAX2, HMBS, CDKN2A, PAX6, DHFR, HCCS, WT1, RPS26, THRB, CARD14, GJB1, GUSB, MAP2K2, ZBTB16, CRYBA4, SLC2A1, FOXP3, NTRK2, OTX2, NLRP7, PGK1, CPA6, CACNA1C, CCL5, YARS1, CBL, LMNA, IFITM5, ASXL1, PRPF8, PMP22, POU1F1, NDUFA1, LRP4, SYNGAP1, NFKBIA, SUGCT, SCN4A, HEXB, PLCB4, NOTCH2, RPS10, GLI2, GRIN2B, HEPACAM, NEUROG3, COL4A2, APC, KCNH2, COL3A1, SCN5A, COL7A1, SLC26A4, FOXP1, THRA, SEMA3E, TSHZ1, DNMT1, GLB1, BUB1B, AKT2, SUFU, ROR2, WWOX, TUBB3, MYBPC3, CYP7B1, ACTB, EFHC1, RPL11, MLH1, PPARG, HDAC8, NHEJ1, MYH9, ABCC8, NR3C2, COL4A5, UMPS, PPOX, MFN2, CHKB, PAFAH1B1, FGF10, AMER1, KIF11, PRKAR1A, ALG13, LRRK2, KRIT1, PROC, SIX3, DICER1, EZH2, TSC1, ZMPSTE24, NF1, TNNT3, EYA1, LMX1B, FLT4, LAMB3, KCNJ11, KANSL1, DIAPH3, RPL26, GPC3, EFTUD2, FREM1, SATB2, FGFR1, ARID1A, TPM1, ZIC3, LDLR, COL6A1, SOD1, POLR1D, TRPM4, FANCA, PCDH19, DBT, ITM2B, SOX10, SMAD4, FLNB, ICOS

Column: pgen.1003709.s001.xlsx-Dataset_S1-OMIM_de_novo_Haploinsuficciency
Genes (107): ABCC8, NF1, PORCN, MYH9, PRRT2, DYRK1A, COL3A1, KAT6B, ELN, TPM1, DMD, FBN1, TYRP1, TSC1, FOXP1, CHD7, PRKAR1A, TP53, NRXN1, EYA1, KCNQ2, KRT5, NLRP3, PAX9, NFIX, GCK, COL6A1, PAX6, MPZ, MYCN, BUB1B, BRAF, MEF2C, PHEX, CREBBP, PAX3, PAX8, GLI3, SLC2A1, DICER1, APC, ARID1B, ENG, SATB2, SOX9, TCOF1, NSD1, SMAD4, LMX1B, RUNX2, TCF4, FOXG1, SOX2, BMPR2, BMP2, SPECC1L, MAPK10, GCH1, MYBPC3, KRIT1, SALL4, FGF10, GATA3, ZEB2, COL10A1, RAI1, CAV3, SOD1, RPS19, PPARG, PITX2, DYNC1H1, PAFAH1B1, PHOX2B, FOXP2, EHMT1, LGI1, EFTUD2, RUNX1, KCNH2, SIX3, LMNA, HOXD13, CNTNAP2, TGFB2, ZMPSTE24, NFKBIA, PAX2, FGFR1, SALL1, ATP2A2, LHX4, STXBP1, SOX10, FGFR2, ATL1, PTCH1, KANSL1, HDAC4, STK11, TRPV4, TRPS1, COL5A1, TP63, SMARCB1, SCN1A, SCN8A
